Gene lists read by software from the paper's tables and supplementary files (Rummagene). Names were converted to human gene symbols, whatever the organism studied; row order is not kept.

Genes (10): ANXA3 C4BPB CD55 CEACAM6 DUOX2 DUOXA2 LCN2 MUC1 PDZK1IP1 S100P
Column: fimmu-15-1401733.nxml-Table_2-Name

Paper: PMC11150586
